Source: Rummagene, which extracts columns of genes from supplementary tables. Genes are given as human symbols even where the study used another organism, and not in the table's order.

Genes (533): GALNT10 IFI30 GNG7 VMA21 CIAO1 SEMA4C ZHX2 ESRRG MAD1L1 UTRN VPS13D MLLT1 VAC14 DNAH17 ARMC2 BPIFC LRRC47 CACHD1 RBBP8NL HDAC2 NBEAL1 ECEL1 NALF1 TOX EIF2B2 TSPAN15 SMIM22 ZNF217 ASAP1 PRKCZ HEG1 ARHGAP1 HTR6 FADS2 BLK CFAP58 PTGES CRADD PFDN6 NOS3 ENOX1 TRIB1 SPATA17 GPR142 MLC1 IDUA ELK3 TBC1D16 CEP76 VPS52 ANO4 PRICKLE2 FRY MICALL1 ARHGAP10 PRR3 DPYSL2 DMD NDUFB7 COLGALT2 AP1S2 ATP6V1E2 ZBTB7A OSTF1 CA4 HPCAL1 CRX KCNQ4 TBC1D22A KLHL42 NTSR1 DUSP22 DSCAML1 DNAJC15 ITGA3 REXO4 NBL1 GBGT1 DOK1 IQCM PPP1R11 RAB3IL1 PRKAR2B SLC6A1 DLGAP1 DCC NQO2 JPH2 CAD ERBB3 CUL2 ELP1 ACSF3 PTGER1 TSHZ1 MPV17L2 SPNS2 DCAF1 URB1 FAM124B CAMTA1 NPNT PRDM4 VWA7 MYO9A WFS1 PTPN18 RORA RCSD1 M1AP EXT1 TNFRSF19 DAB2IP SGCB CSRP1 MVB12B ANKRD54 SH2B2 SMIM1 TMEM127 SYBU PARVB BPTF PLEKHH1 KLK4 ITPK1 ZNF574 CEP131 CAPZB GPRASP2 NBEAL2 OLFML2A NAV2 PTPRS RMND5A AGAP1 FAN1 ADAMTS16 JMJD6 AKT1 GOLIM4 TBC1D1 NCALD NME6 PLEKHA6 PSMD14 KIF3C FGD2 RANBP3 APC2 ATG7 RPL3 ZNHIT1 CYFIP1 PTPN3 FTCD SMTN ACTL7B TRPS1 MPHOSPH10 KIF13B MTR EXOC2 KCNJ6 SMG6 UGDH GAL3ST3 TBL3 TRIM47 NOXO1 FAM117A SH2D4A MOV10L1 BCL11B TTC13 PPP2R2C FYN DTX3L LTBP2 IRS4 LRRC74A FIBP PKN1 ILKAP CABLES1 SLC25A11 TMEM132C CCNT1 RUNX1 MYL9 TAF1C GSG1L AFF3 SCARB2 EIF4G1 PPP1R13B LOXL3 CLCN2 HOXA3 SKIC3 GRHL2 SLC22A23 MICAL2 TSPEAR CDR2L BCAS3 AK8 TBC1D31 LMX1B DLGAP4 MED27 PROM2 ACRBP NDUFS7 CACNA1A ADAMTS13 AMT ITSN2 ARID3A RGL2 ACOT8 RNF151 SMAD3 ZNF683 SNX21 RPS18 FNIP2 PHEX KIAA1217 ATXN10 MEIS1 SSBP2 SPRTN LIPC RFX2 PHF5A SCUBE2 SLC30A3 STK10 KIF1B ADAMTSL2 CDH4 SAMD4A PAX2 IFNGR1 KLHL30 PTK2B CAMK2G EYA2 CCER1 GATA2 ANKRD44 COL6A2 PRIMA1 BTBD17 ZFPM2 NCAPH PDLIM3 SHANK3 SLC26A1 FN1 PPP1R12C NRTN RREB1 CACNG2 SLC29A1 NOSIP TOLLIP SAMD5 FZD6 SNX6 PITPNA TCTA CDH1 FPGS IGSF9B TENM2 ANAPC13 LSM2 KANSL2 ERG CEP63 TMEM17 PWWP3A LDB2 CCN2 PTPA INPP5K LRCOL1 NHS SH2D3A NDUFAF6 UPB1 CYTH1 TSHZ2 FAM131A MUC15 DNAJB1 DDX31 ARHGEF15 ZMYND8 CD8A CMIP PKNOX1 SYNE3 MTSS2 SELE COLEC12 PIP5K1C ARHGEF3 TTC7B SPON2 LMCD1 CADM1 ZNF862 BCAS1 SMOC1 WDFY2 RAPGEF1 GSTM1 SEMA3C VARS1 OTUD7A TRIP10 COL4A4 ATP13A2 ANO3 PREX1 CIB4 IL1R2 TXNDC16 MAGI2 NELFB CDC42EP4 RPS6KA1 VIPR2 MATN2 RAC2 GNAO1 TUBB2B TMPRSS11E MINK1 CCSER1 GRPEL2 ELOA FCGRT DEGS1 RABGAP1L TFCP2 SORCS3 PFN1 SPECC1 TTC17 MAST1 PARD3 TRIO PADI3 GADD45B WLS CHD7 CELSR1 STAB2 PTPRM SEMA3E GDF5 RADIL PTGR3 SEPTIN12 CNTF YIPF1 ERFE ADAP2 RPTOR B3GALT4 NRP2 TM4SF5 RAB9A GRM4 RBP1 CANX FDX1 SCYL2 ENO3 RUFY3 RAB3A ERRFI1 FSTL4 MAP4K4 GTF2I PRDM11 LAMA1 SYN3 ATXN7L1 TECR CAMKK2 WWOX SNRNP200 HSPA1L TEX12 CHST3 SLC44A5 RPL34 RCAN1 CSMD1 TMEM51 SCN5A ANOS1 TOR4A TRANK1 PARVG EPYC DAAM2 DNAH10 AFAP1L1 OSBPL2 LDB3 RNF167 SLC27A1 PPP1R21 EBF2 DNAAF1 BTBD9 MAST3 RFX4 ATP8B1 SEC14L1 DARS1 AAGAB CHKA ZNF185 PLXNC1 BCL9L ZNF652 GAMT AKAP8L MYOF PDE4B CD6 SGMS2 LCA5L GRID1 DUSP29 NR6A1 TOB2 TMEFF2 EFCAB6 RIN2 MTOR CRYBG2 DOCK3 IL22RA2 TRIM7 TNRC18 CORO2B TENM4 TYK2 DNAH11 MRPL58 PERP MFSD11 ROGDI IKZF1 ARHGEF16 ANKRD39 COL4A1 TBC1D22B FAM78A GTF2IRD1 TLN2 PDK2 NEO1 MYO1E HOXA2 CREM UBR5 AXIN2 TEKT5 KSR2 EOGT CROT YTHDF2 NKAIN2 RBL2 CMC2 RHOA CFAP46 TRAPPC14 KIRREL1 HLCS CTRC HPD RCN3 CCDC12 MYO5C FOXN3 MYLK PGPEP1L SEMA3A FOXO6 PLEKHA2 WDR18 MYO5A PAX7 PARD3B GOLT1A GLYR1 WWC1 PLCB3 KLC1 HCN4 SF3B2 WDR46 PLOD3 MYO10 CTSW MYH14 POU2F2 SNTB1 GNL1 CYP4V2 RFTN2 P2RX2 ANKRD23 GLIS3 ACTL7A FADS3 CPM POC1B COL14A1 MLH3 SORCS2 NOS2 GRIN3B
Column: aging-14-203936-s002.xlsx-Supplementary_Table_1-Supplementary_Table_1_DNA_Methylation_results_in_the_guinea_pig_Cavia_Porcellus_model_of_TB_infection
Caption: in the lung (over 10% methylation ratio change and p < 0.05; Figure 1B; **Supplementary Table 1**)

Genes (291): DCP2 KLHL29 S1PR1 OGN BCAS3 SEL1L VIT IGSF8 EML5 OSBPL2 TSHZ3 LAX1 INHA SPEN ACVRL1 NPR2 TMF1 TMLHE MANBA ZBTB40 ESRRG FNBP1 CDH13 PPP1R9B PTPRG ZBTB17 CRMP1 ARAP3 CPNE2 COMMD3 CNKSR3 NHLRC4 ZNF423 HSF2BP RRH PTPN14 WWTR1 SLC30A10 DCPS FBN1 MACF1 MMP19 MVB12B SORCS3 COL26A1 CALR GABRP NTM SYT3 PRDM16 ECE1 AGFG1 MYOZ2 SHF NFKB1 LAMA3 TBX5 KCNJ4 BANP PLCL1 CORO2B FRYL PRKCE BCAS1 ATP6V0A1 SNTB1 PEX14 ASAP2 MORC3 CCKAR DNAJB12 SSBP2 RASGRF2 TBC1D2B PXDC1 NXN GPATCH2 CNKSR1 COX10 WBP1L NEUROD2 CD276 MICU1 CACNA2D4 CALM1 SNX6 AGAP1 DOHH DENND1A SPTA1 GADD45GIP1 RYR3 SLC9A6 RPL34 EFCC1 AFF3 NSL1 CHMP6 ECE2 SPG7 IFT74 KIF6 SEZ6 H2BC1 FBXO17 RHEB GLTPD2 OMD AR NALF2 ALKBH4 SMOC1 SRRM3 SEMA3B ETNPPL EXT1 SHE TSHZ2 TM4SF5 CPNE4 ALPK2 GNAI2 PCDHGA6 ORAI2 GAR1 SEMA3A CDH23 CENPP DOCK5 RELL2 REM1 EYA2 ZFHX3 EFCAB6 FBXL7 MAMLD1 PCSK7 CCR3 CRB3 CHST9 PDSS2 USP24 CTIF DUOX1 NALF1 GATA2 CHKA TUBB4A LRRC1 PRTG DLGAP2 ZNF827 PRKAR2B ZNF609 BLCAP SLC25A23 PCDH19 CAPZB MEIS1 PLPP4 TNNI1 NHS AGPS RC3H1 AOPEP GRHL2 RFX4 CDC42BPB DENND1C FAM180A MAPK7 KIF5B EMC10 OAS2 RAD23A CGNL1 OBSL1 ZNF335 ELMO1 LINGO1 ZDHHC3 PDZD2 PCIF1 FBLN1 FCHSD1 IFIT3 WT1 LRTM2 RASGRF1 CDKN3 ABCA1 MFAP4 NEO1 TNFRSF19 SRPK1 PROP1 MACROD1 DIP2B UNC13C IFT54 ADAMTS2 SLC13A4 SERPING1 PCLO GAB1 SLC27A1 MRPS12 INF2 CA5A GGACT SS18L1 CHRNA9 RREB1 RNF214 KSR1 FHAD1 NEURL1B KCNJ9 TNS3 BRAP RNF2 MYH9 IL6R EOGT FURIN CAMTA1 NSUN4 EPAS1 PCP4 MAN1C1 TIAM1 SCARA5 DAB1 GRM4 SEPTIN9 EDN1 DNAJB1 PARD3 CDH4 SLCO2A1 SHANK2 PRSS56 CTNND2 KLF7 FZD10 TBX2 FSTL4 ZNF593 MYBPC2 SOST SASH1 TSPAN2 CARMIL1 CAPN15 NR1I2 KCNJ1 SYK GPD2 SGTA IL10RA MYRFL MLN WLS SDSL CDC23 SUPT3H VMO1 KRT23 ADGRD1 RAI2 STK38 GAS6 ABTB3 CLK1 NOTCH2 XKRX THOP1 NCOR2 CFAP54 ABLIM2 KCTD20 KSR2 ITPK1 BASP1 PCSK9 TECR IL16 THBD BCAN CCDC91 SMYD1
Column: aging-14-203936-s002.xlsx-Supplementary_Table_1-Unnamed_1
Caption: in the lung (over 10% methylation ratio change and p < 0.05; Figure 1B; **Supplementary Table 1**)

Genes (521): DBP MRPS18A DRC7 NKX2-3 LCTL TOR2A MAN1B1 DAZAP1 ADAMTS8 FHAD1 LARGE1 DRGX HACL1 COL1A1 CMKLR1 KIF26A WFDC1 BATF OTOG ATP10A HSPA12B CHRNG MICALL1 CORO2B IL17RC CDS1 SACK1E IDUA F2R ISG20 SLC15A1 ZMYND8 VAC14 ADGRL1 BANF2 STK10 ULK1 CBY1 ANKRD44 MYT1 CTBP1 DCLK2 BAIAP2 CHRND CCDC194 ANKRD39 CNKSR2 NT5DC3 MAN1A1 CRLF3 BMPR2 PRSS56 RAB33A LPIN3 VWA8 PAPLN EFCC1 FECH CCDC92 HDAC2 MIER1 SH2D3C SPOP NPEPL1 ENG CDK18 CYTH1 ABCD1 RERE NMRK1 CARHSP1 ARHGAP27 SLC24A4 GINS2 CHST3 OLR1 SEMA6C HDAC5 AEBP1 A4GALT UBASH3A CAMTA1 DFFA ARHGAP28 HARS1 BDH2 AURKC GNPDA1 GRK5 TRPM3 MAPK14 CNGA3 CASZ1 ADCY10 DAB2IP ADAMTS10 SPARC ALS2CL RNF220 FAM222B BMP7 MVB12B FZD5 SPSB1 CACNA2D1 AK8 CACNA1A SMAD6 KIDINS220 NTN4 FAM167B PABPC4L PARVB SGMS2 DAAM2 CBX6 NRTN CPNE5 GADD45A TBC1D22A GSE1 LRMDA COL14A1 MCPH1 CYTH4 ANKS1A FYN OS9 DLGAP1 PDE1A ZC2HC1B KIAA0930 GFOD1 EIF4E2 GPR157 FAM240A SEPTIN9 DPYSL2 RFX4 POMGNT2 SKAP1 OPCML CD82 SAMD4A FBXL13 GJB5 CYFIP1 COTL1 KCNIP4 CROCC2 APC2 HCN2 GARIN2 ECE1 BMPR1B MYO1E IRF2BPL GGT5 PLCG2 CDH22 MYO1F FSD1 FLI1 NAV1 SEMA4C NELFB AOC3 ADGRD2 ASPA ANKMY1 GTPBP3 FAM43A KMT2D EGR1 CALCOCO2 NFAM1 MYLK SLCO4A1 FSTL4 LONP1 NOTCH1 MIDN ABLIM3 EVA1B ANO4 SYT3 SRCIN1 PLEKHM1 BCAP31 TIMP3 UGDH MOCS1 INO80 PWWP3A P2RX4 GLIS1 BTBD9 MEAK7 ZDHHC7 IQSEC1 EFHD2 LTBP4 NGFR HRH3 ENOX1 EIF3I ARHGEF40 SEMA3A ARG1 ADAMTS2 LCA5L KSR1 OXR1 ASS1 HSPG2 ADCK2 NCALD ANGPTL2 ATP8B4 ARID3A TCF7L1 MYO5A LAMA1 CACNA1G GRIK4 C1QTNF1 NDUFS7 GATA5 CIBAR2 COLEC10 USP2 ATP2C2 IKZF1 GASK1A CNOT12 IQGAP2 KCNIP3 LCK BANP PTPRM ARHGAP23 CACHD1 GALNTL6 SH2D4A GNAQ CCDC63 GADD45G ERCC6 CRX ARHGAP22 CALM3 CABLES1 RBBP8NL CD28 HDDC3 SCARB1 LIPC PCCA CELSR1 DND1 TTC7B ABTB3 COL5A1 AQP6 JUP LIMD1 DNAI1 LRRK1 GFI1 UQCC2 SYNPO PITPNC1 MYO16 SLC12A7 NRG3 TMIE GFI1B ZMAT4 PPP2R2A GRM4 ABHD14B ACSF3 GSG1L PLBD2 SDC3 OSGIN1 RBFOX1 ERG IFT54 LITAFD KLHL20 APBB1IP SNTB1 FMNL1 HOXA5 HOXA3 ACVRL1 CDH13 MKNK2 RXRA CDH4 USP40 WFS1 HOXA2 GPRASP2 KSR2 GLP1R NTSR1 KLHL34 TBC1D16 NHLRC4 NACC2 LRRC1 HLA-DMA CINP GPC1 ATOH8 CMIP PALD1 GLT8D2 NUP160 LEPR KCNH2 ITPK1 GTF2IRD1 MAST3 OSBPL11 BTBD18 MYO18B PMEPA1 LEMD2 ADI1 IGFBP7 GPRC5C CDC42BPB NOL4L ATCAY ACER2 ADGRD1 BACE1 DNM2 EFCAB6 CRY2 DHRS7B MMP17 LTBP2 NCAPH FRMD4A KCNN4 CLYBL ACTRT2 EPHB2 MOB3A DPYSL3 NCAM1 IL4R KLHL29 PKN1 CHST11 NR5A1 STAB2 COL4A1 RUFY3 ANKRD33 AGAP2 EHD3 SPHK2 NCOR2 WDFY4 GLRA2 TTC16 SEMA3E OPA1 POC1B IGSF21 MINK1 FGD5 LRRC18 CACNG4 DSCAM PDE4B GALK2 ADK MCCC1 MYPN ABCC3 ARHGAP24 PRKCZ GIPC3 DSCAML1 KCNJ14 NBEAL2 LRRC23 SELE PARD3B FBP2 OSBPL2 MAP7D1 NXN SORCS2 TBC1D31 MAP4K4 DGKD CDK5RAP3 MATN2 ATP5F1D GABBR2 MAST4 HIP1R CAMKK2 MYOC ALDH1A2 CHMP6 CAPN15 CDCP1 CPT1A CXXC5 ADARB1 GIPC1 CLDN14 OAS3 NAGS COL4A2 ANKRD23 SYN3 TLE2 SMYD2 MAGI2 ABHD14A KIRREL3 NFIX MACROD1 PATJ DCAF15 GRHL2 NKAIN2 PRDM16 VGLL4 IGFBP4 SCUBE1 ITPR3 TNS3 PTGER1 KIF6 BRD1 HECW2 RELB ZFPM1 PPP2R2C ADIPOR2 TMEM132C MARK1 ABLIM2 GOLGA5 HPCAL1 ANXA4 PIEZO2 FRYL MAMSTR AEN CSMD1 BAHCC1 DNAH10 RIN2 IL1R1 CDH23 DLG5 SDK2 IZUMO4 SLC26A1 LMNA MYO10 MYMK GNG12 CUX1 SCARA3 NFATC2 NEURL3 CCDC150 IK ENO2 NRP2 ZMIZ1 RORA GGACT ADAMTSL2 DIS3L2 MYH9 GAS2 CTIF CRYBA4 MGRN1 DRD2 COL26A1 RCAN2 PARVG DGKH GRIFIN ARHGEF10L WWOX NFIA CARD10 KDM4B KDM2B CST3 AKR7L DPP7 MLPH NKD2 PTPN14 CYTH2 MLN LEF1 SSRP1 CLCN6 AIFM1 NDUFB2 NFIB ADAM23 TCF4 NTM
Column: aging-14-203936-s002.xlsx-Supplementary_Table_1-Unnamed_2
Caption: in the lung (over 10% methylation ratio change and p < 0.05; Figure 1B; **Supplementary Table 1**)

Genes (175): PPFIA3 STAB2 GRPEL1 LRRK2 ALG6 TLR8 CA10 ZNF367 CACNA1I PSMF1 ZNF574 TM4SF5 RFTN1 POU2F2 TADA2B TNK1 WASHC4 CANT1 PPP1R37 DEXI ARHGAP22 ZFAND3 ETV5 POC1B PIK3R6 ENPEP TBX3 ERGIC1 TMEM95 KATNAL2 CHAF1A WWOX ICOS PDK2 DIXDC1 RAB35 HSP90B1 VSTM2L ITGB2 RAB3GAP2 CADM1 SPRTN WWP1 SLC4A3 SLC12A7 ROR1 RASGRF2 SLC35F1 SLC16A14 CLCN5 GRIK1 PPARD IRX1 CREG2 SULF2 SACK1A KCNAB1 JARID2 SIK3 CASZ1 KCNJ15 SH3TC1 HTR3B TTBK1 DYNLRB2 LIN7B SEC24D COL6A2 DOCK5 EVI5L ZNF667 PPP1R9A GABBR2 B3GALNT1 PDE9A ZDHHC15 KIF6 EFCAB6 SINHCAF DOCK4 CDH13 CDH4 KIF1C PSMB3 ZBED4 ZNF593 ITGB3BP PLEKHM1 CAMK2A ZNF182 SAAL1 SLC22A5 VPS13C RAB7A SYNRG TTC7A ZMIZ1 ZNF395 C1QL2 FCN1 REM1 CEP83 SLCO5A1 PCNX2 ASCL1 SNRNP70 GMDS AGO2 BOP1 EHD4 CIITA BLCAP ZCCHC14 USP3 RREB1 BICDL1 MED30 CD5 BANF2 ZNF205 ARHGAP27 TMIGD1 ZNF217 TG PARD3B PGM1 MAPK8IP3 VPS53 RPA2 THSD7B TMEM132A PRDM16 TMEM9 MAN1A1 FBP2 CCND3 PIP4K2B SH3GL1 SLC15A3 TBC1D22A DNAH2 TIAM1 KCNAB2 SAMD14 WDR20 AKAP1 BTBD9 TNRC6B ATP6V1C1 CCNK GPD2 MCCC1 SLA HOXD3 SCX SHROOM4 IFNGR2 ARHGAP35 NKX3-2 NPTX2 MYO10 RASAL1 OSBPL2 BRD1 CSAD DDX6 ALG12 ALPK2 ANKH CNKSR1 METAP2 DSCAML1 DRC1 GCM1 GRM4
Column: aging-14-203936-s002.xlsx-Supplementary_Table_1-Unnamed_3
Caption: in the lung (over 10% methylation ratio change and p < 0.05; Figure 1B; **Supplementary Table 1**)

Paper: PMC8954968
